Paper: PMC8481608
Source: Rummagene, which extracts columns of genes from supplementary tables. Genes are given as human symbols even where the study used another organism, and not in the table's order.

Column: fgene-12-733871.nxml--m6A_regulators
Caption: of m6A RNA modification-related enzymes and the cells involved in AS, as shown in **Table 1**  Regulation of m6A methylation-related enzymes in cells involved in ASMETTL14FOXODSPFTO/YTHDF2METTL3FTOYTHDF2WTAP
Genes (6): METTL14 WTAP DSP METTL3 FTO YTHDF2
